Gene lists read by software from the paper's tables and supplementary files (Rummagene). Names were converted to human gene symbols, whatever the organism studied; row order is not kept.

Genes (45): TRAT1, CD6, LIMD2, SKAP1, TPSAB1, B3GALT2, THEMIS, CCR6, FASLG, CD3D, IL32, IFNG, CAMK4, TMIGD2, STAT4, LCK, GZMA, GFI1, KLRB1, CD8B, GPR18, GRAP2, RGL4, SIT1, CD8A, CD2, CD3G, TBC1D10C, SCML4, SIRPB2, NMUR1, CD3E, ACAP1, KLRC1, SLC51B, ITGA1, INTS6L, TMEM200A, OLFM2, KLRC2, CALCA, CCL5, TRAF3IP3, GPR171, CD7
Column: 41392_2023_1511_MOESM2_ESM.xlsx-E6b_Regulatory_unit_top_genes-Unnamed_721
Caption: to various clusters using well-established sets of marker genes (Fig. 3c and Supplementary Data **1**)  Supplementary Data 1

Genes (31): KDM5D, BHMT2, SCAND3, KIFBP, TRNT1, DRAXIN, C2orf72, FIGNL1, FIRRM, TGFBR3, KLHDC7B, FYN, ZNF446, DISP1, SLC46A3, ZNF714, GPAM, KIF7, BDKRB2, CDK19, ABCF3, MTX3, CDON, METTL22, TXNDC11, RBFA, EYS, SOX13, ANKRD34A, SPICE1, POU5F1B
Column: 41392_2023_1511_MOESM2_ESM.xlsx-E6b_Regulatory_unit_top_genes-Unnamed_722
Caption: to various clusters using well-established sets of marker genes (Fig. 3c and Supplementary Data **1**)  Supplementary Data 1

Genes (42): NCALD, RBM24, RAPGEF5, IGFBP6, DMRT2, STAP1, UCHL1, PROCA1, AQP4, SCNN1B, FAM131C, RXYLT1, ASB4, NECAB1, PPP1R12B, EFCAB12, AIM2, LACC1, DPY19L2, ADGRF5, PLG, USP31, ZNF704, SLC1A4, PARP16, FAM153A, NRIP3, PDE1C, FAM43A, USHBP1, CFTR, CCNJ, RTN4IP1, FKBP1B, RYR3, LONRF2, JADE1, TMEM61, DGKI, ZNF426, CCDC28B, SLC14A1
Column: 41392_2023_1511_MOESM2_ESM.xlsx-E6b_Regulatory_unit_top_genes-Unnamed_723
Caption: to various clusters using well-established sets of marker genes (Fig. 3c and Supplementary Data **1**)  Supplementary Data 1

Genes (47): SCEL, PGLYRP4, TMEM184C, TNFSF9, LTF, TMPRSS11B, ECM1, FRAS1, ENTR1, ZNF674, CDK3, PRRG4, RNF169, ARFGAP2, HBP1, HOPX, LAMA4, PAXIP1, CTSV, NLRP3, SAMD9, RAB9A, ZNF212, A2ML1, FAM25A, TINCR, ABCA6, SLC38A7, NTHL1, KRT13, HSPB8, VTCN1, ZNF581, MAB21L4, ANXA9, MAMDC2, MUC21, CHAC1, CAST, SCNN1B, CMTM7, MTAP, C15orf62, SELENOO, PPP1R3C, MYEOV, APOD
Column: 41392_2023_1511_MOESM2_ESM.xlsx-E6b_Regulatory_unit_top_genes-Unnamed_724
Caption: to various clusters using well-established sets of marker genes (Fig. 3c and Supplementary Data **1**)  Supplementary Data 1

Genes (37): TUBGCP4, TNNC1, JAZF1, RAD51AP1, TCHP, TNNC2, SH3RF3, CACNA2D3, IRF4, CDH17, NR4A3, TGFBI, CREM, SHBG, CASP5, INO80C, SDS, CD226, DNAJC9, RAP1GDS1, STC1, ZNF69, COLGALT2, SACK1D, FBXO38, EGR2, ACTA1, TTC16, MCF2L2, OSM, ENTPD8, NFS1, VAX1, ST3GAL5, HSPB7, MED30, RNGTT
Column: 41392_2023_1511_MOESM2_ESM.xlsx-E6b_Regulatory_unit_top_genes-Unnamed_725
Caption: to various clusters using well-established sets of marker genes (Fig. 3c and Supplementary Data **1**)  Supplementary Data 1

Genes (45): NME4, ELAPOR1, PKDCC, PDCD4, SMAD9, GUCY1A1, ID3, ARG2, ARHGEF40, PPP1R1B, LPO, TCIM, MFSD11, ELF5, PHB1, SMIM1, XAB2, LRRC26, TPD52L1, AQP5, DSTN, S100A1, TPD52, PIP, GATM, ANO1, ESRRG, ATP2A3, ID2, SLC12A2, GSTA4, ST3GAL5, DLX5, DMRTA1, EPHB3, LRRC40, UFSP1, ID4, CHPT1, XBP1, C17orf107, DEPTOR, CEP85L, NDRG2, ID1
Column: 41392_2023_1511_MOESM2_ESM.xlsx-E6b_Regulatory_unit_top_genes-Unnamed_726
Caption: to various clusters using well-established sets of marker genes (Fig. 3c and Supplementary Data **1**)  Supplementary Data 1

Genes (41): KLRK1, NSUN6, HENMT1, EFHD1, HOXC9, NOTUM, NTF3, RELL2, F2R, ACSM6, DEPDC1B, TOE1, ADAMTSL3, TMEM161B, CHST9, ZNF286A, SMC2, CYP51A1, HMBOX1, TUBGCP3, CHRNE, PTMA, POSTN, AK5, XKRX, GLT1D1, PYGO1, FHDC1, PDK3, SYCE3, SGCE, GPR65, ICAM1, USP27X, CD96, CASP8, ITGA1, FIRRM, THG1L, CTH, KLHL14
Column: 41392_2023_1511_MOESM2_ESM.xlsx-E6b_Regulatory_unit_top_genes-Unnamed_727
Caption: to various clusters using well-established sets of marker genes (Fig. 3c and Supplementary Data **1**)  Supplementary Data 1

Genes (31): INSRR, POC5, KIN, ZSCAN9, ZNF19, SHCBP1, ZNF441, DUS3L, PLCXD3, NOVA1, ACSS1, NOX4, ZNF461, FMO3, ATP6V1C2, WHAMM, H2BC9, TTC36, ZNF649, PGAM2, MAP3K10, P2RX7, SLC2A12, CLEC12A, ZNF786, P2RX6, DGLUCY, ZNF737, ABCC10, CCDC3, MIIP
Column: 41392_2023_1511_MOESM2_ESM.xlsx-E6b_Regulatory_unit_top_genes-Unnamed_728
Caption: to various clusters using well-established sets of marker genes (Fig. 3c and Supplementary Data **1**)  Supplementary Data 1

Genes (36): ZNF235, PDPR, SPOCK2, KRIT1, TYSND1, GATD1, FBXW8, SNIP1, KRABD5, NUPR2, TMEM158, GJA4, C2orf42, RGS5, IPPK, ALDH1A1, CLMB, PC, PDE1B, PLD6, AMY2B, MAN1A1, TTC13, PPP1R16B, TMEM68, FAM227B, MAML3, RUMY4, SERPINI1, TFF1, TMEM164, ADO, PUS1, PLOD1, RNF135, RBM4B
Column: 41392_2023_1511_MOESM2_ESM.xlsx-E6b_Regulatory_unit_top_genes-Unnamed_729
Caption: to various clusters using well-established sets of marker genes (Fig. 3c and Supplementary Data **1**)  Supplementary Data 1

Genes (37): LRRC36, CYP24A1, MOSMO, TNNI3, ARHGAP42, ZNF584, KTI12, DGKG, SVOPL, PSMD5, ARID3B, ANKUB1, MACIR, USP53, ST8SIA4, POMZP3, RASAL2, POU2AF2, CWH43, PEG10, PCGF1, MAT1A, TRAM2, CSRP2, ZFP90, SHROOM4, CCDC126, NR5A2, NCBP3, CXorf58, SH3BGR, FGF11, EIF5A2, ZNF680, ZNF793, ZNF718, NEXMIF
Column: 41392_2023_1511_MOESM2_ESM.xlsx-E6b_Regulatory_unit_top_genes-Unnamed_730
Caption: to various clusters using well-established sets of marker genes (Fig. 3c and Supplementary Data **1**)  Supplementary Data 1

Genes (39): SLC2A3, CALML4, PLD3, ARID3B, MATCAP1, PRDM14, HLA-DRB5, CD72, ZFR2, TMPRSS2, TERF2, LHFPL3, PLTP, TPSAB1, ACOT7, UAP1L1, IPO5, CELA2B, HAVCR2, RBP4, TENT4A, TIMM50, SLC46A2, RCOR1, RCN3, CAVIN4, ARHGAP9, SAMD13, ZNF816, USPL1, TNNC2, ERCC8, ZNF708, NCAPH2, TJAP1, IFT46, FAM25A, IRS1, SLCO3A1
Column: 41392_2023_1511_MOESM2_ESM.xlsx-E6b_Regulatory_unit_top_genes-Unnamed_732
Caption: to various clusters using well-established sets of marker genes (Fig. 3c and Supplementary Data **1**)  Supplementary Data 1

Genes (44): ZNF217, TENT5B, EGR3, FGFBP1, PLEKHA8, SGMS2, SLC9B1, OLFM2, PPFIA4, PLA2G6, NPAP1, LMO1, BATF2, SPRR2D, GUCY1A1, SPRR2A, HR, KLHL21, DSG3, EDEM1, MN1, STC1, TCAIM, POU2F2, DEFB1, AREL1, GALNT18, NFIL3, CYP39A1, FAM43A, GNA11, CARD9, OVOL1, H1-10, NCOA4, PTGIS, MORC3, USP30, COXFA4L2, VGF, SERPINE1, ADGRF4, VNN1, LYPD3
Column: 41392_2023_1511_MOESM2_ESM.xlsx-E6b_Regulatory_unit_top_genes-Unnamed_733
Caption: to various clusters using well-established sets of marker genes (Fig. 3c and Supplementary Data **1**)  Supplementary Data 1

Genes (30): SEMA6B, CAND2, CLIC6, SPATA32, CEACAM3, NRXN3, BIN3, GKAP1, PRRG1, TAFA2, MSRB3, ZNF497, SH3GL3, ZFR2, PPP1R16B, CABYR, MUCL1, RHOXF1, AGBL4, PPP1R3F, ABCC6, ATP8B4, ZNF19, SLC1A1, TRIM68, TDRD7, USHBP1, TMOD2, HGD, CASP10
Column: 41392_2023_1511_MOESM2_ESM.xlsx-E6b_Regulatory_unit_top_genes-Unnamed_734
Caption: to various clusters using well-established sets of marker genes (Fig. 3c and Supplementary Data **1**)  Supplementary Data 1

Genes (36): IGFBP2, PERP, ALOX15, SCPEP1, ITGA2, AHNAK2, KCTD1, DCAF17, PLXNA2, HK1, RNF180, SOX15, NUDT7, CDKL1, MIB2, FOXP2, IRAG2, FAM76A, ACOT11, PCP4L1, AQP3, GJB5, ZNF391, SYTL1, SLC52A1, FGFR3, HLF, MTSS1, HRAS, TXN, RGS12, IRF6, PRELID2, COL4A5, ADH7, NECTIN1
Column: 41392_2023_1511_MOESM2_ESM.xlsx-E6b_Regulatory_unit_top_genes-Unnamed_735
Caption: to various clusters using well-established sets of marker genes (Fig. 3c and Supplementary Data **1**)  Supplementary Data 1

Genes (40): APLNR, AADAC, FAM24B, WDR47, TIGD7, MLLT10, VAC14, DPP6, ADM2, ZBTB43, JAKMIP2, CCDC126, BOLA2B, FAABTP, PTX3, DGAT2, SPDL1, TBCCD1, NXF3, HOXB6, GTF2E1, FSD1L, LPAR5, MAPRE2, SHISA6, B3GALT6, SPTBN4, PROCR, ZBTB24, B3GNT2, SYT11, TET3, GABRA4, AP4E1, GPAM, PPIF, RABEP1, CCL4L1, PF4V1, CD274
Column: 41392_2023_1511_MOESM2_ESM.xlsx-E6b_Regulatory_unit_top_genes-Unnamed_736
Caption: to various clusters using well-established sets of marker genes (Fig. 3c and Supplementary Data **1**)  Supplementary Data 1

Genes (44): ARHGAP15, MTMR2, MOSPD2, SCARB1, SMAP2, GPR183, ZBTB14, EEIG2, CD3E, TMEM128, ATP9B, THBD, M1AP, DLEU7, CCDC32, GABRA4, LHFPL2, CPNE9, CRAMP1, LILRA5, VHL, PVR, SIRT1, ADISSP, ACSL4, TENT5A, RASSF8, PROSER1, RERGL, ZNF233, GXYLT2, FOXN2, LRRC69, F8, LGALS9, BRSK1, ARHGAP31, GNA12, TUBB6, SLC9C2, C1orf216, TLR8, ATF4, TRAF1
Column: 41392_2023_1511_MOESM2_ESM.xlsx-E6b_Regulatory_unit_top_genes-Unnamed_737
Caption: to various clusters using well-established sets of marker genes (Fig. 3c and Supplementary Data **1**)  Supplementary Data 1

Genes (34): PPP1R14B, ABHD16A, DEPDC5, ARFRP1, URB2, PHKB, TNS4, FAAP24, SIX5, RPS6KA4, ZNF343, NEK5, CLIP2, KNSTRN, SLF2, AVIL, KLHL17, PYGB, ZFYVE9, CERS6, AACS, AMER1, RCSD1, RUSC2, USP32, FGFR3, MASTL, RGS14, CPT1A, SPATA2, CLMB, MPEG1, LILRA4, ANKRD22
Column: 41392_2023_1511_MOESM2_ESM.xlsx-E6b_Regulatory_unit_top_genes-Unnamed_738
Caption: to various clusters using well-established sets of marker genes (Fig. 3c and Supplementary Data **1**)  Supplementary Data 1

Genes (41): PTPRB, SGCG, N4BP3, CHST2, ZNF500, ZNF70, RAB26, RASL11A, POU2AF2, C10orf53, NRCAM, RGS13, MAFF, CNDP1, KCNJ3, ZBTB8B, SEMA4G, IFIT2, TAS1R3, ARRB2, ZFYVE9, CSF2RA, HTR3E, OCIAD2, BMX, NCMAP, ARNT2, NEFH, SERTAD3, KIF5C, ABCB9, PHOX2A, TMEM191C, IRAG2, ADAM20, POU2F3, SH2D6, AKAP1, HCK, LRRC56, PLCG2
Column: 41392_2023_1511_MOESM2_ESM.xlsx-E6b_Regulatory_unit_top_genes-Unnamed_739
Caption: to various clusters using well-established sets of marker genes (Fig. 3c and Supplementary Data **1**)  Supplementary Data 1

Genes (32): SPOUT1, ZMYM4, EXD3, ZC3H11A, TMEM63C, ZNF879, THRA, ILDR1, LRRC57, TRIM62, RNF150, SIN3A, MEGF9, KBTBD11, NAB2, EZH1, ZNF142, PAQR8, RUBCN, KLHL25, TTLL4, PNPO, SCYL3, NPIPA5, FST, GPR37, SHC4, CATSPERG, PTPA, GPT, HPGD, ACY3
Column: 41392_2023_1511_MOESM2_ESM.xlsx-E6b_Regulatory_unit_top_genes-Unnamed_740
Caption: to various clusters using well-established sets of marker genes (Fig. 3c and Supplementary Data **1**)  Supplementary Data 1

Genes (42): MAEL, EXTL3, TBX1, CCDC9B, CEP76, LIF, BTN3A3, NFE2L3, LRIT3, ZNF230, LIMD1, ZNF527, NAP1L5, GRIN1, OLFM4, IFFO2, NAGA, MSTO1, CDRT4, MAPKBP1, FLNC, TSPAN9, DPH7, HR, AGO2, VARS2, AXDND1, NRDE2, ZNF772, MID1, SLC46A1, PDE9A, STARD8, GINS3, C5AR2, GABPB1, MTG2, PMEPA1, RASAL1, SND1, RNF224, CHRM1
Column: 41392_2023_1511_MOESM2_ESM.xlsx-E6b_Regulatory_unit_top_genes-Unnamed_741
Caption: to various clusters using well-established sets of marker genes (Fig. 3c and Supplementary Data **1**)  Supplementary Data 1

Genes (45): GBP2, NLRC5, PARP14, LRIG2, VPS45, ARHGEF15, IPMK, ABCD1, TAP1, SUV39H1, VLDLR, ZDHHC16, SMCHD1, EFEMP2, DTX3L, ABCD4, TGFB3, STON2, PIGK, KLHDC7B, SPHK2, CIITA, SLC6A20, APOL6, SCYL3, EPSTI1, MAML1, IRF1, WARS1, XRN1, SBK1, NRBP2, ERAP2, ZNF141, LPAR6, ZNF354B, ANKRD16, CRHBP, MIPOL1, ZNF275, FAM199X, TPK1, STAT1, TDP1, PARP9
Column: 41392_2023_1511_MOESM2_ESM.xlsx-E6b_Regulatory_unit_top_genes-Unnamed_742
Caption: to various clusters using well-established sets of marker genes (Fig. 3c and Supplementary Data **1**)  Supplementary Data 1

Genes (39): CHEK2, DCUN1D1, PANK4, MMUT, FAM117A, STX19, ZBED8L, ZNF48, GNB1L, FAM114A2, C1orf56, SLC9C2, NLRX1, LY9, ZNF620, TPRN, FRMD4B, LIMK1, APOL2, PHLPP2, ZNF532, CDC42SE1, CBLC, B4GALT1, CHST6, ADHFE1, NUDCD1, OVOL1, GRK2, RREB1, NOL6, ANKRD27, PID1, LRAT, ZNF304, ATP1B1, SPTBN4, KIFBP, CTNNB1
Column: 41392_2023_1511_MOESM2_ESM.xlsx-E6b_Regulatory_unit_top_genes-Unnamed_743
Caption: to various clusters using well-established sets of marker genes (Fig. 3c and Supplementary Data **1**)  Supplementary Data 1

Genes (33): ADH1A, CADPS, PPP2R5B, CALML3, XRRA1, ETV3, SERHL2, DPP4, ACSL6, AADAC, AR, GRIP1, LYZ, ADGRG6, MBTD1, LTF, NATD1, ADGRB3, S100A8, SH3RF1, PTPN13, TMEM47, APIP, VEPH1, MS4A10, SPINK5, KRT31, DSN1, DYNC1I1, C1GALT1C1, ONECUT2, FBXO6, TOP1MT
Column: 41392_2023_1511_MOESM2_ESM.xlsx-E6b_Regulatory_unit_top_genes-Unnamed_744
Caption: to various clusters using well-established sets of marker genes (Fig. 3c and Supplementary Data **1**)  Supplementary Data 1

Genes (34): AGAP6, NEK2, CGREF1, STAR, XKR6, EVL, STARD9, PAF1, TXLNB, CREB3L4, FAXC, YAE1, KIF24, KRT81, MED25, PSIP1, CEP112, ZNF749, THAP3, GLI3, PCYT1B, MAP7D3, RAB3B, ZNF599, ZNF584, ROPN1B, SNAPC1, RASSF2, WDR41, VEPH1, PPIH, PITPNM1, PHOSPHO2, GINS4
Column: 41392_2023_1511_MOESM2_ESM.xlsx-E6b_Regulatory_unit_top_genes-Unnamed_745
Caption: to various clusters using well-established sets of marker genes (Fig. 3c and Supplementary Data **1**)  Supplementary Data 1

Genes (50): NUFIP2, CEACAM6, CLCA2, CCDC3, CP, CXCL6, ALCAM, CNST, DYM, PARD3B, LTB, LGALS7B, ZNF708, GCLM, PIK3CA, SMC5, R3HCC1L, DTWD2, SKIL, EPS8, ODF2L, IGHMBP2, TLE4, SART3, SLC4A4, MET, RIMS1, PAXBP1, IKZF2, GABRE, ABCA13, ST8SIA4, KLK10, IFIH1, EIF4ENIF1, OCLN, WWTR1, RNF19A, MYO9A, ATF7IP, SHOC2, MYO1B, CLDN9, VPS13C, DDX39B, GCLC, GPBP1, CD55, CXCL1, UBR5
Column: 41392_2023_1511_MOESM2_ESM.xlsx-E6b_Regulatory_unit_top_genes-Unnamed_746
Caption: to various clusters using well-established sets of marker genes (Fig. 3c and Supplementary Data **1**)  Supplementary Data 1

Genes (35): LRIG2, ABCC9, ZNF729, TFAP4, LIG4, TBKBP1, PABPC3, NMNAT3, OAF, SMO, POLR3D, ALG6, COL17A1, ZNF485, POLR1G, ANKH, MXRA8, ZNF615, KHSRP, GOLGA8M, TP53AIP1, ZNF669, WDR17, ACADL, TNC, SLC39A14, ARHGAP44, KCNJ1, RASSF8, MTNAP1, C14orf93, APOBEC2, IGFBP6, CEP128, KIFC2
Column: 41392_2023_1511_MOESM2_ESM.xlsx-E6b_Regulatory_unit_top_genes-Unnamed_747
Caption: to various clusters using well-established sets of marker genes (Fig. 3c and Supplementary Data **1**)  Supplementary Data 1

Genes (38): FKBP11, WASF3, B3GNT6, MSLN, SMIM1, LAMP5, GOLM1, POSTN, ALDH1L2, FCGBP, TFF1, DEFB1, PRDX4, BPIFB2, FMOD, ETV1, CGREF1, MUC5B, FAM3B, RABAC1, PYCR1, HMGCS2, TFF2, GPT, SRARP, CBR3, FGGY, MATN4, GNMT, MYCN, ZNF225, PGM5, ENTPD8, RASD1, CMTM1, SELENOM, ATP5MF-PTCD1, ZNF521
Column: 41392_2023_1511_MOESM2_ESM.xlsx-E6b_Regulatory_unit_top_genes-Unnamed_748
Caption: to various clusters using well-established sets of marker genes (Fig. 3c and Supplementary Data **1**)  Supplementary Data 1

Genes (48): GADD45B, NPL, OASL, ZNF354B, SESN2, ANGPT2, KLF2, VRK2, CAMP, DENND2D, FFAR2, PLIN2, STAB1, SNAI1, CXCL5, ACOT7, KRT78, SH3TC1, EIF4E, ATF3, FOLR2, NRBF2, MMP1, SERTAD1, SH2B3, LCN8, MMRN2, TFF1, KBTBD8, JUN, SNAI3, KLF10, NOVA1, ZBTB20, ARMCX1, RHOB, TRIB3, RAB20, TSC22D3, ARID5A, TENT2, DDIT3, RGCC, ZNF212, JMJD6, CREB5, COMMD5, SLC3A2
Column: 41392_2023_1511_MOESM2_ESM.xlsx-E6b_Regulatory_unit_top_genes-Unnamed_749
Caption: to various clusters using well-established sets of marker genes (Fig. 3c and Supplementary Data **1**)  Supplementary Data 1

Genes (41): GUCY1B1, PARD6G, PABPC3, SLC35D1, EPB41L2, KLKB1, TNKS2, FOXI2, PBLD, TMCC1, ABCC1, QSER1, PDK4, ERCC1, CCDC138, PDZD7, PFKFB4, HBP1, NCBP3, ZNF628, RAE1, IL5RA, PLPPR3, RPTOR, SLC25A4, SETD2, LRRC1, CIBAR1, DHX40, STAR, RSPO1, TESMIN, LEMD3, INTS14, STOML1, ACSF2, CREBBP, STYX, GYG2, DNAJC27, TMIGD2
Column: 41392_2023_1511_MOESM2_ESM.xlsx-E6b_Regulatory_unit_top_genes-Unnamed_750
Caption: to various clusters using well-established sets of marker genes (Fig. 3c and Supplementary Data **1**)  Supplementary Data 1

Genes (45): FAM219A, CA10, STYK1, EME2, APOL4, USF1, HPGDS, APOL2, TRPV3, FUCA2, CCDC102A, GBP1, BRWD3, NFIL3, GBP5, IFIT3, GBP4, TIFA, STAT1, STARD5, PORCN, MTHFR, CXCL10, TADA1, OBI1, IRF1, ZNF517, CX3CL1, HEY2, SLC18A2, TRIM69, ICAM1, CXCL11, PRB2, ADH1A, CCNJ, ZNF430, H2AC18, RBM22, PPAT, TNS1, BATF2, KRT40, RSPO3, GPR143
Column: 41392_2023_1511_MOESM2_ESM.xlsx-E6b_Regulatory_unit_top_genes-Unnamed_751
Caption: to various clusters using well-established sets of marker genes (Fig. 3c and Supplementary Data **1**)  Supplementary Data 1

Genes (31): ZKSCAN7, GTF2F2, FEZ1, ZNF90, COL8A1, CDH7, GBP2, CAPNS2, KIF27, ABCA12, COMP, PSTPIP2, CD200R1L, C4orf50, MMP23B, CCDC39, MEIS3, SNX31, CWF19L1, LEMD3, SLC9A9, PPP1R16B, GJB4, KEL, FLRT2, SLC25A2, LRRTM2, CCN5, CDC14A, IGFBP6, BTNL8
Column: 41392_2023_1511_MOESM2_ESM.xlsx-E6b_Regulatory_unit_top_genes-Unnamed_752
Caption: to various clusters using well-established sets of marker genes (Fig. 3c and Supplementary Data **1**)  Supplementary Data 1

Genes (46): GHDC, SORBS2, SULT1B1, C2orf92, CCDC3, PRSS27, NEXN, TPM2, TPM1, FLNA, PDLIM3, THRA, PPP1R14A, GFOD1, ACTA2, FHL1, TMEM144, CDKL5, CEP72, FLNB, KCNK5, MYLK, SORBS1, SCARA3, TNS1, KCNS3, ACTG2, IRS1, STK11IP, ASS1, PLS3, VGLL1, CNN1, SMTN, SOD3, RAB17, MYL9, RBPMS, SLC45A4, PXYLP1, TAGLN, EVA1C, FBXW8, CREB3L2, SBSPON, ZBTB16
Column: 41392_2023_1511_MOESM2_ESM.xlsx-E6b_Regulatory_unit_top_genes-Unnamed_753
Caption: to various clusters using well-established sets of marker genes (Fig. 3c and Supplementary Data **1**)  Supplementary Data 1

Genes (42): CES3, MAPK1, TAF6, TMEM86B, CPNE8, CACNG6, NLRP6, FBXO31, ARL5B, SNX14, PHTF2, MINDY1, NUP62CL, DNAH1, FOCAD, IL7R, HS3ST2, CPA3, AREL1, SCAI, SLC2A6, RASGEF1B, TEX46, ZNF623, ITFG2, EDEM1, SETD4, TCAIM, AP4E1, FAM220A, SCARF2, LIN9, SLC23A2, FHIP1A, SIMC1, LRRC57, TBCK, SLC25A44, TFIP11, PAXBP1, CRISP2, CLPB
Column: 41392_2023_1511_MOESM2_ESM.xlsx-E6b_Regulatory_unit_top_genes-Unnamed_754
Caption: to various clusters using well-established sets of marker genes (Fig. 3c and Supplementary Data **1**)  Supplementary Data 1

Genes (41): RAC2, SLA2, MS4A6A, ZNF414, LSM14B, ARHGAP31, HSPA12A, INTS15, RBM34, S100B, ZNF773, SCUBE3, TLR2, SETD1A, USP50, ISOC1, TSPYL2, DRC5, OLFML2A, LILRB2, MED20, MAP4K1, DMXL2, FOLR1, CHST4, FZD1, CYREN, RELT, COL3A1, METTL13, MAN1C1, ANKDD1A, ZNF101, RGS19, SUGCT, TOP3A, APIP, LAT2, PIP5KL1, KRT23, ADGRG7
Column: 41392_2023_1511_MOESM2_ESM.xlsx-E6b_Regulatory_unit_top_genes-Unnamed_755
Caption: to various clusters using well-established sets of marker genes (Fig. 3c and Supplementary Data **1**)  Supplementary Data 1

Genes (35): NPAS3, CD96, JAM3, LAMP5, CD79A, CLEC2D, LAMA2, ZNF285, NPPC, EHD3, KIAA1586, FGFBP2, SLC24A2, SMO, ANKRD34B, PNPLA4, MROH9, COL1A1, P3H4, SLX4, ASCL3, FFAR4, IL34, ABCA8, FLT3LG, HAUS3, ST6GAL2, RIOK2, DRAXIN, GGACT, ARHGAP44, CD1D, APOD, TET1, ERCC6L2
Column: 41392_2023_1511_MOESM2_ESM.xlsx-E6b_Regulatory_unit_top_genes-Unnamed_756
Caption: to various clusters using well-established sets of marker genes (Fig. 3c and Supplementary Data **1**)  Supplementary Data 1

Genes (39): USP40, VPS72, ZNF250, ZNF737, MAGEB10, ARG2, COL5A1, DLX5, FOXE1, RELB, TP53, TERF1, PGBD4, ZBTB11, NPIPA5, ZEB1, KLHL5, INSR, KLC3, COA7, CLCNKA, TFF2, AQP7, ST3GAL2, RNF20, CHAC2, PRICKLE1, POF1B, CRISP3, FPGT, ADRB2, EPHB6, ASCL3, TMEM52B, AURKC, RBM28, RAET1G, ZNF432, CLEC2D
Column: 41392_2023_1511_MOESM2_ESM.xlsx-E6b_Regulatory_unit_top_genes-Unnamed_757
Caption: to various clusters using well-established sets of marker genes (Fig. 3c and Supplementary Data **1**)  Supplementary Data 1

Genes (38): HSPB7, IFFO2, RSPO3, NHLH1, MRGPRF, HSPB2, ATP13A4, LIFR, PHETA2, SPARCL1, SMOC2, TAGAP, ZNF845, GREM2, FOSB, ZBTB16, LAMC3, NOD2, CAVIN2, CD200R1L, SSBP2, KLRG1, CCDC3, TMCC3, WDR75, GPX7, FBLN1, PLSCR4, RERGL, SAMD5, TSC22D3, ISM1, SOD3, TNS1, LAMA2, ADGRA2, UBXN2B, THBS2
Column: 41392_2023_1511_MOESM2_ESM.xlsx-E6b_Regulatory_unit_top_genes-Unnamed_758
Caption: to various clusters using well-established sets of marker genes (Fig. 3c and Supplementary Data **1**)  Supplementary Data 1

Genes (49): DYNC1LI1, JKAMP, EIF4E, F10, SPC25, NUP93, DCUN1D3, AKAP7, PDCD10, H3-3B, CHORDC1, SLC71A1, HPF1, PLAT, ERMN, ZNF222, SIGLEC9, PIGK, PRIM2, RIBC2, RPE, KIFBP, C1D, IL7R, CD58, LAPTM4A, TXNDC9, CCNB1, IL1A, DUSP2, C11orf21, JMJD6, MRM3, PRDX3, SLC68A1, PSMA4, SUCLA2, VPS26A, TAGAP, TRAF1, PPA2, LILRA5, RANBP1, PAK1IP1, KLF10, ZKSCAN8, STAB1, SH3TC1, FUCA2
Column: 41392_2023_1511_MOESM2_ESM.xlsx-E6b_Regulatory_unit_top_genes-Unnamed_759
Caption: to various clusters using well-established sets of marker genes (Fig. 3c and Supplementary Data **1**)  Supplementary Data 1

Genes (38): PRKAG3, DMTN, ZNF790, DENND1C, ZNF256, C1QTNF1, KREMEN1, RAD54B, NSUN2, ATP1B2, RRP12, DHODH, ACSL6, AXIN1, METTL18, ZNF253, MMP23B, SLC24A3, KY, TBX6, ZFHX4, ADAM33, PGLYRP4, POMT1, AQP7, XYLT2, CLP1, CX3CR1, SEC14L5, GAD1, ZNF32, CACNA2D3, CNR2, ERVW-1, ZNF605, MAP3K7CL, ZNF234, CLUL1
Column: 41392_2023_1511_MOESM2_ESM.xlsx-E6b_Regulatory_unit_top_genes-Unnamed_760
Caption: to various clusters using well-established sets of marker genes (Fig. 3c and Supplementary Data **1**)  Supplementary Data 1

Genes (39): OCLN, TACSTD2, BIRC7, H2BC26, STARD9, CPLX1, FKRP, SNAPC2, SLAMF1, KCNMB1, SAMD8, ATRX, RIC1, N4BP3, FGFBP1, PPP2R5B, ICE1, ZFYVE9, EMSY, UTP15, BMAL1, CDK8, KRT8, BLK, MDFI, LMF1, LXN, MYOC, TBK1, ANXA1, HSPA5, ZNF232, KCNA1, MMAA, TFPI2, RECQL5, CLK3, ZFYVE1, VMAC
Column: 41392_2023_1511_MOESM2_ESM.xlsx-E6b_Regulatory_unit_top_genes-Unnamed_761
Caption: to various clusters using well-established sets of marker genes (Fig. 3c and Supplementary Data **1**)  Supplementary Data 1

Genes (46): FKTN, DUS4L, TMPRSS13, RCAN2, PHLDB2, SHLD3, ZDHHC5, VPS50, BTD, MFSD6L, SLC4A11, ANK2, LHFPL7, CRABP2, ATP6V1B1, TMEM171, ATP5F1B, STAC2, FMO1, FOXI2, ENC1, CDH7, PDCD1, ZNF676, PLK2, SLC16A11, CFTR, NDOR1, ATP6V0B, ANKRD13C, AKAP7, FOXI1, ZNF208, HINFP, SLC14A1, SORBS1, RABGGTA, SLC33A2, ZCCHC7, PIP5K1A, ATP1A1, TMPRSS11E, CKMT2, VXN, PLCXD2, DPP4
Column: 41392_2023_1511_MOESM2_ESM.xlsx-E6b_Regulatory_unit_top_genes-Unnamed_762
Caption: to various clusters using well-established sets of marker genes (Fig. 3c and Supplementary Data **1**)  Supplementary Data 1

Genes (45): AADAC, NETO2, CA5B, ISOC2, ZNF234, TGS1, CWF19L2, SLC7A6, PALM, FGFR4, EGFL6, EPHB4, LCMT2, NME1-NME2, PRDM16, TMEM74B, CDH26, NRG2, G2E3, PIGW, FAM76B, NXN, USP35, PIP4P2, LRRC37B, PIGL, NOP14, B3GALT6, MEST, ANKRD13C, REEP4, PDGFA, RHOBTB1, ACP6, POC1A, PLEKHG6, CLCN6, GLIPR1L2, ILKAP, NUP43, SLC52A1, BUB1B, RFTN1, RCAN2, NAPEPLD
Column: 41392_2023_1511_MOESM2_ESM.xlsx-E6b_Regulatory_unit_top_genes-Unnamed_763
Caption: to various clusters using well-established sets of marker genes (Fig. 3c and Supplementary Data **1**)  Supplementary Data 1

Genes (40): DDX31, GARRE1, P2RX1, CLEC9A, TEX2, USP30, ADAMTSL4, MYO5A, CD244, ZGLP1, TMC8, SLC1A7, CD5L, TCP11, VTN, CTIF, MMP9, DRG2, SPIB, MOB3A, MS4A2, SCN4B, CCR6, DNAJC6, MLKL, S100A5, CHSY1, TEX38, ZNF416, ANKRD22, DNASE1L3, CXCL2, CDKL5, PHF13, PKIA, DBR1, PTCH2, CDK18, RFX5, NCF1
Column: 41392_2023_1511_MOESM2_ESM.xlsx-E6b_Regulatory_unit_top_genes-Unnamed_764
Caption: to various clusters using well-established sets of marker genes (Fig. 3c and Supplementary Data **1**)  Supplementary Data 1

Genes (39): ARX, OSBPL6, NAALADL2, ODF1, BANK1, XRN1, TCF20, IQCH, MYO10, GLIPR1L2, PTCD1, RPRD1A, SLFN12, PLA1A, FCHSD1, IGHMBP2, ZNF512B, ZBED8, KMT2B, PSPN, BICD1, ZNF250, CSNK2A2, SOWAHA, LUC7L, FBXL20, LYSMD1, COL6A6, ARHGAP19, GNAZ, STXBP4, DDX20, ERVW-1, PSORS1C1, MSANTD2, HFE, ADAD2, C19orf44, APOBEC3D
Column: 41392_2023_1511_MOESM2_ESM.xlsx-E6b_Regulatory_unit_top_genes-Unnamed_765
Caption: to various clusters using well-established sets of marker genes (Fig. 3c and Supplementary Data **1**)  Supplementary Data 1

Genes (39): ANGPTL1, JMJD6, GRID1, ZNF439, MAST1, NOVA1, RUNX1T1, SPTLC3, ZSCAN9, KRT16, MYEF2, PLA2G4C, SSUH2, HSPB9, MEOX1, CBX7, CFAP418, KCNB1, ZCCHC24, GEMIN4, RAB3C, EMILIN1, ZNF625, FKBP7, CNR1, BMERB1, RYR3, SH2D3C, PRIMPOL, NCAM2, PGGT1B, ZNF526, KLHDC1, AIDA, ZBTB20, ABI3BP, ZEB1, USH1C, SHISA4
Column: 41392_2023_1511_MOESM2_ESM.xlsx-E6b_Regulatory_unit_top_genes-Unnamed_766
Caption: to various clusters using well-established sets of marker genes (Fig. 3c and Supplementary Data **1**)  Supplementary Data 1

Genes (38): F13A1, TNIP3, VCAN, GAS2L3, OLFML3, TNFRSF1B, JUN, MAMDC2, GPR65, B3GALNT1, CCBE1, ZNF883, SP140, TNFSF13, E2F3, BID, ICAM4, FBLN5, CCL4, CXCL14, RUMY1, TSPAN32, HVCN1, RAPGEF2, ADAM33, AP4E1, CCL20, CXCL5, LFNG, ELANE, ICE1, C1S, CFH, FMNL3, FCN1, PCNX1, ZMYM6, PTGDS
Column: 41392_2023_1511_MOESM2_ESM.xlsx-E6b_Regulatory_unit_top_genes-Unnamed_767
Caption: to various clusters using well-established sets of marker genes (Fig. 3c and Supplementary Data **1**)  Supplementary Data 1

Genes (38): ZNF225, ZNF613, RNF166, TEPSIN, ATF7IP, CAPN10, PPIP5K1, PXYLP1, TIGD6, WDR72, PLBD2, KLF8, TIGD1, SMYD4, COXFA4L2, SLC25A15, NCOA7, H4C16, CACNG6, EXTL3, POC5, BCAT1, CSF3R, FOXO1, PAX6, RPTOR, ESRRG, RELA, GLCE, CNKSR3, ATG13, CDKN2AIP, XKRX, CNNM1, AP5B1, GPR82, TRABD2A, PRDM4
Column: 41392_2023_1511_MOESM2_ESM.xlsx-E6b_Regulatory_unit_top_genes-Unnamed_768
Caption: to various clusters using well-established sets of marker genes (Fig. 3c and Supplementary Data **1**)  Supplementary Data 1

Genes (44): ERCC1, ZNF71, ZNF416, WDR74, TFF1, ENTPD8, ZNF443, UCP2, C16orf89, HERPUD1, NPAT, CMBL, ING5, ZNF461, CHRM1, TMEM208, CREB3L4, CCDC15, BPIFB2, HDLBP, SLC27A5, ALKBH5, ANG, SEC62, FDFT1, CGREF1, SELENOM, KLK11, NPRL2, KDELR3, VPS33A, LRRC31, CREB3, PEX7, DNAJC12, ZNF420, RABAC1, FAM177B, PPP1R1A, MIPEP, BLZF1, TRUB2, GTPBP6, ACAD9
Column: 41392_2023_1511_MOESM2_ESM.xlsx-E6b_Regulatory_unit_top_genes-Unnamed_769
Caption: to various clusters using well-established sets of marker genes (Fig. 3c and Supplementary Data **1**)  Supplementary Data 1

Genes (43): LDHB, GRAMD1A, NAALADL1, SOD2, PDE4C, TOP1MT, HOPX, BST2, LETMD1, SLC1A3, IFNGR2, NPM1, PSTPIP2, ARMH3, RACK1, EGFR, MT1X, GMPR2, MAL, EIF2S3, PDGFA, NOB1, MUC21, IL18, RGS12, SPRR3, KRT15, CH25H, AJUBA, ACSL1, SNX10, TKT, CIRBP, HPGD, GPR155, TNC, NDFIP2, ZNF385A, MARCKS, IL1R2, NT5C, DST, AHCY
Column: 41392_2023_1511_MOESM2_ESM.xlsx-E6b_Regulatory_unit_top_genes-Unnamed_770
Caption: to various clusters using well-established sets of marker genes (Fig. 3c and Supplementary Data **1**)  Supplementary Data 1

Genes (48): ATP2B1, TLN1, C18orf32, GSAP, BRICD5, ACSL1, TTC7A, VEGFB, FBP1, OSBPL11, TNNI2, ARHGAP10, PIK3AP1, MSL2, AMIGO2, ATP11B, VWA8, PTGER4, GPCPD1, SVIL, PADI2, TCF7L2, SPRED1, RASSF8, RASSF4, RARRES1, NRIP1, SSPN, SLC19A3, BHLHE41, GPRIN3, MRC1, DNMT3A, INHBA, FUOM, DPP7, P2RY1, TIPARP, DST, GPX4, COLEC12, SMIM10, SPN, NRP1, CYBB, SIGLEC11, EGR2, MOSPD2
Column: 41392_2023_1511_MOESM2_ESM.xlsx-E6b_Regulatory_unit_top_genes-Unnamed_771
Caption: to various clusters using well-established sets of marker genes (Fig. 3c and Supplementary Data **1**)  Supplementary Data 1

Genes (33): ZNF704, ZRANB3, QTGAL, OMG, CCDC61, RELL1, AK1, MORN3, KLF7, CALHM6, STXBP4, CDKL1, POLQ, C10orf53, CNTD1, ZNF431, DCDC2, DCAF17, ZNF33B, TNS2, CPNE8, BICC1, TSLIG2, IFT172, ANKRD18B, SLC60A2, CEP162, STRC, SKIDA1, CRY1, SLC22A1, CACNA2D3, AGBL4
Column: 41392_2023_1511_MOESM2_ESM.xlsx-E6b_Regulatory_unit_top_genes-Unnamed_772
Caption: to various clusters using well-established sets of marker genes (Fig. 3c and Supplementary Data **1**)  Supplementary Data 1

Genes (43): ADPRM, SAMSN1, TNNT3, SRARP, KLRG1, TRIM63, KRT1, NTRK1, SYT11, TMEM255B, HPGDS, ANKLE1, LRRC73, CDK15, NID2, AMHR2, VWA5A, HDC, TRO, GPR35, RHEX, NFKBIA, BORCS6, RAB3C, LAX1, CPA3, PTGER2, SETD6, SIGLEC8, GCSAML, SMYD3, GRAP2, GATA2, R3HDM1, LTC4S, CYP24A1, CNRIP1, TSC22D3, TESPA1, BTN2A2, GPR141, TPSAB1, SLC18A2
Column: 41392_2023_1511_MOESM2_ESM.xlsx-E6b_Regulatory_unit_top_genes-Unnamed_773
Caption: to various clusters using well-established sets of marker genes (Fig. 3c and Supplementary Data **1**)  Supplementary Data 1

Genes (45): CD2, ZNF683, HECTD2, RNF125, CD244, KLRC2, MSC, APBA2, CCL5, KLRC1, LAX1, PTPRC, LCK, UBASH3A, IKZF3, ITGA1, CLEC2D, LAT, ENTREP1, TRAF3IP3, BCL11B, CD3D, ANXA2R, CD8A, CD8B, IL26, PTPN7, MS4A2, FASLG, IL23R, CAMK4, CD3G, GZMA, GAB1, IL18RAP, APBB1IP, ZNF101, GOLGA6L2, CD160, LIMD2, ACAP1, NCR3, GRAP2, KLRB1, CD69
Column: 41392_2023_1511_MOESM2_ESM.xlsx-E6b_Regulatory_unit_top_genes-Unnamed_774
Caption: to various clusters using well-established sets of marker genes (Fig. 3c and Supplementary Data **1**)  Supplementary Data 1

Genes (44): CD6, ZAP70, RGL4, PTPN7, CISH, PTPRCAP, CD69, CAMK4, IL18RAP, SLAMF6, APOBEC3G, FCRL6, SCML4, CD7, GPR171, P2RX5, LCK, LAIR2, IL32, CD247, ITGA4, CD2, ZNF683, PRF1, CORO1A, CD3E, CD3D, HASPIN, GZMM, CST7, IL26, CD8A, KLRB1, GNLY, B3GALT2, GPX7, PYHIN1, CD160, PTGS1, GZMH, THEMIS, CTSW, CCL5, KLRD1
Column: 41392_2023_1511_MOESM2_ESM.xlsx-E6b_Regulatory_unit_top_genes-Unnamed_775
Caption: to various clusters using well-established sets of marker genes (Fig. 3c and Supplementary Data **1**)  Supplementary Data 1

Genes (34): STARD8, CLSTN3, ZBTB9, H3C2, G0S2, ENPP5, TBXA2R, GPR157, SCN1B, CXCL12, TLCD5, NXPE2, JAK3, ZBTB45, ZNF554, FBF1, MUC21, LNX2, SFXN2, CALML3, SF3A1, PBX2, ZNF678, FGD6, PDK1, SCARF2, ZMYM3, CYP4Z1, PLEKHA4, BTD, MIA2, G2E3, PRDM8, XK
Column: 41392_2023_1511_MOESM2_ESM.xlsx-E6b_Regulatory_unit_top_genes-Unnamed_776
Caption: to various clusters using well-established sets of marker genes (Fig. 3c and Supplementary Data **1**)  Supplementary Data 1

Paper: PMC10256976 (part 15 of 42)
